Source: Rummagene, which extracts columns of genes from supplementary tables. Genes are given as human symbols even where the study used another organism, and not in the table's order.

Genes (11): DDR2, VIM, TCF21, C7, PTN, COL1A1, COL1A2, PCOLCE2, DCN, SCN7A, CCDC80
Column: pone.0309566.s010.xlsx-S3_Fig-Unnamed_7

Paper: PMC11594401
